Gene lists read by software from the paper's tables and supplementary files (Rummagene). Names were converted to human gene symbols, whatever the organism studied; row order is not kept.

Genes (183): ACAP1, ACP5, ANKRD28, ARHGAP45, BHLHE40, BIN1, BIRC3, BST2, C12orf75, CARD19, CCL3, CCL3L3, CCL4, CCL4L2, CCNH, CD247, CD27, CD28, CD3E, CD52, CD7, CD84, CD8A, CD8B, CHI3L2, CHN1, CITED2, CKLF, CMC1, CNN2, CORO1B, COTL1, CRTAM, CSF1, CST3, CTLA4, CXCL8, DDX3X, DDX5, DENND2D, DGKZ, DNAJB1, DTHD1, DUSP2, EIF1AY, EIF5A, ENTPD1, EOMES, EPSTI1, EVL, FABP5, FCER1G, FOSB, FTH1, FTL, FXYD5, FYN, GADD45B, GALNT2, GCHFR, GLIPR2, GLUL, GNLY, GPR183, GPSM3, GZMA, GZMB, GZMK, GZMM, HERC5, HLA-B, HLA-DPB1, HLA-DQA2, HLA-DRA, HLA-DRB1, HLA-DRB5, HSPA1A, HSPA1B, ID2, ID3, IER2, IFI44L, IFI6, IFIT1, IFIT3, IFITM1, IFITM2, IFITM3, IFNG, IL32, IL7R, IRAG2, IRF1, IRF7, ISG15, ISG20, ITGAE, ITGB1, ITGB2, ITM2A, JAKMIP1, JAML, JCHAIN, JUN, KLF6, KLRC1, KLRD1, KLRG1, LAT, LCK, LGALS1, LMNA, LMO4, LTB, LY6E, LYZ, M6PR, MX1, MX2, NBEAL1, NBL1, NCOR2, NPM1, NT5C3A, OAS1, PATL2, PECAM1, PHLDA1, PKM, PLCG2, PLEK, PMAIP1, PPP1R14B, PPP2R5C, PRF1, PRKCH, PTGER4, RASAL3, RGCC, RGS1, RNF167, RNF187, RPL17, RPS26, RPS4Y1, RSAD2, S100A11, S100A4, S100A8, S100A9, SASH3, SAT1, SEPTIN9, SH2D1A, SH3BGRL3, SIRAL2, SIRPG, SLC2A3, SLC38A2, SPP1, TAGAP, TIMP1, TMEM123, TMSB10, TNF, TNFRSF18, TNFRSF4, TNFRSF9, TNFSF10, TNFSF13B, TOX, TRAT1, TSC22D3, TSPYL2, TXN, TXNIP, TYMP, TYROBP, UCP2, VOPP1, XBP1, XCL1, ZC3HAV1
Column: Table_4.xlsx-Sheet_1_-_cd8degs_for_figure3a-CD8_DEGs_for_Figure3a
Caption: Click here for additional data file

Genes (177): ACAP1, ACP5, ANKRD28, ARHGAP45, BHLHE40, BIN1, BIRC3, BST2, C12orf75, CCL3, CCL3L3, CCL4, CCNH, CD247, CD27, CD28, CD3E, CD52, CD7, CD84, CD8A, CD8B, CHI3L2, CHN1, CITED2, CKLF, CMC1, CNN2, CORO1B, COTL1, CRTAM, CSF1, CST3, CTLA4, CXCL8, DDX3X, DDX5, DENND2D, DGKZ, DNAJB1, DTHD1, DUSP2, EIF1AY, EIF5A, ENTPD1, EOMES, EPSTI1, EVL, FABP5, FCER1G, FOSB, FTH1, FTL, FXYD5, FYN, GADD45B, GALNT2, GCHFR, GLIPR2, GLUL, GNLY, GPR183, GPSM3, GZMA, GZMB, GZMK, GZMM, HERC5, HLA-B, HLA-DPB1, HLA-DQA2, HLA-DRA, HLA-DRB1, HLA-DRB5, HSPA1A, HSPA1B, ID2, ID3, IER2, IFI44L, IFI6, IFIT1, IFIT3, IFITM1, IFITM2, IFITM3, IFNG, IL32, IL7R, IRAG2, IRF1, IRF7, ISG15, ISG20, ITGAE, ITGB1, ITGB2, ITM2A, JAKMIP1, JUN, KLF6, KLRC1, KLRG1, LAT, LCK, LGALS1, LMNA, LMO4, LTB, LY6E, LYZ, M6PR, MX1, MX2, NBEAL1, NBL1, NCOR2, NPM1, NT5C3A, OAS1, PATL2, PECAM1, PHLDA1, PKM, PLCG2, PLEK, PMAIP1, PPP1R14B, PPP2R5C, PRF1, PRKCH, PTGER4, RASAL3, RGCC, RGS1, RNF167, RNF187, RPL17, RPS26, RPS4Y1, RSAD2, S100A11, S100A4, S100A8, S100A9, SASH3, SAT1, SEPTIN9, SH2D1A, SH3BGRL3, SIRAL2, SIRPG, SLC2A3, SLC38A2, SPP1, TAGAP, TIMP1, TMEM123, TMSB10, TNF, TNFRSF18, TNFRSF4, TNFRSF9, TNFSF10, TNFSF13B, TOX, TRAT1, TSC22D3, TSPYL2, TXN, TXNIP, TYMP, TYROBP, UCP2, VOPP1, XCL1, ZC3HAV1
Column: Table_5.xlsx-Sheet_1_-_cd8need_DEG-Data_for_Figure_3b; Table_5.xlsx-Survival_DEGs_for_Figure_3b-Survival_DEGs_for_Figure_3b
Caption: Click here for additional data file

Genes (37): BHLHE40, CD3E, CD52, CD7, CD8A, CD8B, CNN2, COTL1, CSF1, EPSTI1, FCER1G, GZMA, GZMB, GZMK, GZMM, HLA-DPB1, HLA-DRA, HLA-DRB1, HLA-DRB5, IFIT3, IFITM1, IFITM3, IL32, IRF7, ITGB2, KLF6, LCK, NBL1, NCOR2, PRF1, RGCC, RPS26, S100A11, SIRPG, TNFSF10, TRAT1, TYROBP
Column: Table_5.xlsx-Sheet_1_-_cd8need_DEG-Unnamed_4; Table_5.xlsx-Survival_DEGs_for_Figure_3b-Unnamed_4
Caption: Click here for additional data file

Paper: PMC8507562
